Gene lists read by software from the paper's tables and supplementary files (Rummagene). Names were converted to human gene symbols, whatever the organism studied; row order is not kept.

Genes (95): LAT, PDCD2, CD151, PTGS1, CTSK, TLE1, CXCR5, F13A1, TAF4B, F13B, ZFYVE16, MIF, IL6, CIB1, CTDSPL, RAB7A, GNAI2, S100A6, CXCL10, BATF3, PTPRK, SERPINE1, ICAM2, IRF9, ISG20, BCL2, DAG1, CBLB, GSN, MAX, JPT1, JUND, CXCL11, FKBP5, ICAM3, GPI, BMP6, CD200, CD40, CLTB, SELP, PCDH9, LST1, MEF2C, RAB11A, OAS1, AEN, ADAR, CDKN1A, ESAM, ITGB3, LAMC1, BSG, GPX1, GRB14, PTGER4, DAP, FOXO1, CCND3, MPL, TIMM50, IFI35, PRDX1, TAF10, IFIT2, MFF, JAM3, SOCS3, GP1BB, IFIT5, PRKCE, KRIT1, CD79A, PATZ1, MYC, PDGFA, COL19A1, SPARC, HES1, MAPKAPK3, NCK2, CST3, IL4R, TFPI, CD79B, FERMT3, GSTZ1, DAB2, IFI6, CDK4, ATF3, JAK3, VCL, DDIT4, CASP9
Column: jcm-08-00320.nxml--Gene_Symbol
Caption: ncRNA00201 satisfied the above mentioned criteria (statistical and fold change) showing a significant modulation (**Table 2**)  Selection of significantly differentially expressed genes and lncRNA in Systemic Sclerosis patients versus healthy subjectsncRNA00201CASP9DDIT4TIMM50PDCD2BCL2MFFAENDAPCD200CD40CD79ACD79BTRBV24-1LST1LATIGHV5-51IL4RCXCL10CXCL11CXCR5PTGS1PTGER4MIFGPX1GSTZ1ESAMJAM3CD151SELPICAM2ICAM3PCDH9ITGB3FERMT3F13A1F13BTFPIMPLGP1BBVCLSERPINE1SPARCHN1CIB1PDGFAGPIKRIT1CDK4MYCS100A6CDKN1ABMP6CTSKBSGDAG1COL19A1LAMC1CST3OAS1ADARIRF9ISG20IFI6IFI35IFIT2IFIT5FOXO1IL6SOCS3BATF3DAB2MAXMEF2CPTPRKATF3HES1JUNDNCK2RAB11ARAB7ATLE1CBLBCCND3CLTBGRB14GSNPRDX1CTDSPLTAF10ZFYVE16JAK3MAPKAPK3PATZ1FKBP5GNAI2PRKCETAF4B

Paper: PMC6462909
